Paper: PMC11288931
Gene lists read by software from the paper's tables and supplementary files (Rummagene). Names were converted to human gene symbols, whatever the organism studied; row order is not kept.

Column: Table_1.xlsx-Table_1-Unnamed_1
Genes (29): GRSF1, HNRNPA0, HNRNPA1, HNRNPA1L2, HNRNPA2B1, HNRNPA3, HNRNPAB, HNRNPC, HNRNPCL1, HNRNPCL2, HNRNPCL3, HNRNPCL4, HNRNPDL, HNRNPF, HNRNPH1, HNRNPH2, HNRNPH3, HNRNPK, HNRNPL, HNRNPLL, HNRNPM, HNRNPR, HNRNPUL1, HNRNPUL2, MYEF2, PTBP2, RBMX2, RBMXL1, RBMY1A1

Column: Table_2.xlsx-Table_2-Unnamed_1
Genes (41): GRSF1, HNRNPA0, HNRNPA1, HNRNPA1L2, HNRNPA2B1, HNRNPA3, HNRNPAB, HNRNPC, HNRNPCL1, HNRNPCL2, HNRNPCL3, HNRNPCL4, HNRNPD, HNRNPDL, HNRNPF, HNRNPH1, HNRNPH2, HNRNPH3, HNRNPL, HNRNPLL, HNRNPM, HNRNPR, HNRNPU, HNRNPUL1, HNRNPUL2, MYEF2, PCBP1, PCBP2, PCBP3, PCBP4, PTBP1, PTBP2, PTBP3, RALY, RALYL, RBMX, RBMX2, RBMXL1, RBMXL2, RBMY1A1, SYNCRIP
